Paper: PMC6284315
Source: Rummagene, which extracts columns of genes from supplementary tables. Genes are given as human symbols even where the study used another organism, and not in the table's order.

Column: 41232_2018_Article_89.nxml--Family
Caption: phospholipase A2 (PLA2) enzymes, which are classified into several families as shown in Table **1**  The classification of PLA2 family. sPLA2, cPLA2, and iPLA2/PNPLA are the original big three among the PLA2 family. The sPLA2 family contains 10 catalytically active isoforms (IB, IIA, IIC, IID, IIE, IIF, III, V, X, XIIA) and 1 inactive isoform (XIIB) in mammals. The cPLA2 family comprises 6 isoforms (α-ζ). The human genome encodes 9 iPLA2 enzymes. These enzymes are now more generally referred to as PNPLA (1–9). In this review, the biological roles of particular PLA2s in the context of skin homeostasis and diseases were describedsPLA2PLA2G2APLA2G2CPLA2G2DPLA2G2EPLA2G2FPLA2G3PLA2G5PLA2G10PLA2G12APLA2G12BcPLA2PLA2G4BPLA2G4CPLA2G4DPLA2G4EPLA2G4FiPLA2/PNPLAPNPLA2PNPLA3PNPLA4PNPLA5PNPLA6PNPLA7PNPLA8
Genes (22): PLA2G10, PLA2G12A, PLA2G12B, PLA2G2A, PLA2G2C, PLA2G2D, PLA2G2E, PLA2G2F, PLA2G3, PLA2G4B, PLA2G4C, PLA2G4D, PLA2G4E, PLA2G4F, PLA2G5, PNPLA2, PNPLA3, PNPLA4, PNPLA5, PNPLA6, PNPLA7, PNPLA8
